Paper: PMC9492672 (part 22 of 35)
Gene lists read by software from the paper's tables and supplementary files (Rummagene). Names were converted to human gene symbols, whatever the organism studied; row order is not kept.

Column: 41467_2022_33140_MOESM5_ESM.xlsx-322320_3_data_set_6842449_rh6lh-VAS_PG_m2
Caption: segregation, we identified pathways that are differentially weighted in each microglia subtype using gene module**2**  Supplementary Data 2
Genes (1001): AAGAB, AASDHPPT, AATF, ABCB10, ABCC2, ABCD3, ABCG5, ABHD6, ABI2, ACADSB, ACBD3, ACBD6, ACOT9, ACSF2, ADAM10, ADAR, ADGRA2, AFF4, AFG2A, AGO2, AGPS, AHCTF1, AIDA, AIG1, AKAP8, AKT1, ALG5, ALG6, ALKBH1, ALKBH3, ALMS1, AMN1, ANAPC10, ANAPC5, ANGEL2, ANKHD1, ANKRD10, ANKRD11, ANKRD17, ANKRD27, ANO10, ANXA5, AP2A2, AP3B1, AP4E1, APCDD1L, ARCN1, ARFGEF1, ARFIP1, ARHGEF11, ARID1A, ARID1B, ARID2, ARID4B, ARIH1, ARL6, ARL6IP6, ARMH3, ARNT, ARSD, ASB3, ASCC2, ASCC3, ASH1L, ASH2L, ASXL2, ATAD2B, ATE1, ATF2, ATF6, ATF7IP, ATF7IP2, ATG5, ATL3, ATM, ATOSA, ATP10D, ATP2C1, ATP7A, ATP9B, ATRN, ATRX, ATXN10, ATXN7L1, AUH, B3GALNT2, B3GNT3, BAZ2A, BAZ2B, BBX, BCAR1, BCAS3, BCL2L13, BCL7C, BCLAF1, BDP1, BIRC6, BORA, BORCS5, BPNT2, BPTF, BRWD1, BRWD3, BTBD10, BTBD7, BTBD9, BTN2A2, C11orf58, C2orf69, C9orf85, CALCOCO2, CAMKMT, CAMSAP2, CAPN2, CAPN6, CAPN7, CAPRIN1, CAPZA1, CASD1, CASK, CAT, CBFA2T2, CBFA2T3, CBX7, CCAR1, CCDC126, CCDC194, CCDC50, CCDC93, CCM2, CCSER2, CCT4, CD109, CD80, CDC16, CDC73, CDIN1, CDK13, CELF1, CENPC, CEP152, CEP192, CEP350, CEP57, CEP70, CERT1, CHCHD3, CHD1, CHD7, CHD8, CHM, CHRNB3, CHURC1, CLASP1, CNOT1, CNOT2, CNOT4, CNOT6, CNST, COG5, COG6, COMMD1, COMMD10, COP1, COPA, COPG2, COX10, CPEB3, CPSF3, CPSF6, CPT1A, CRADD, CREBBP, CREBZF, CRNKL1, CRPPA, CRYBB3, CSNK2A2, CSTF3, CTBP2, CTCF, CTDSPL2, CTPS2, CTSS, CUL3, CUL5, CUX1, CYP20A1, DARS1, DBT, DCAF1, DCAF17, DCAF5, DCAF7, DCLRE1C, DCP1B, DCTN4, DDHD1, DDX10, DDX17, DDX39B, DDX60, DDX60L, DENND1A, DENND1B, DENND2B, DENND6A, DHX15, DHX32, DIAPH2, DICER1, DIP2A, DIP2C, DLST, DMTF1, DMXL1, DNAAF9, DNAJC1, DNAJC13, DNM1L, DOCK7, DPP8, DPY19L3, DPY19L4, DST, DTNBP1, DTWD2, DUSP16, DYM, DYNC1LI1, DYRK1A, EAF1, ECPAS, EDEM3, EDRF1, EEA1, EEF2K, EEFSEC, EIF3E, EIF3H, EIF3J, EIF4B, ELP2, ELP4, EMC1, ENTPD6, EP300, EP400, EPC1, ERAP1, ERCC6, ERCC6L2, ERGIC2, ERO1A, ESCO1, ETFA, ETNK1, ETV3, ETV5, EXOC1, EXOC4, EXOC5, EXOSC1, EXT2, EYA3, FAF1, FAF2, FAM120A, FAM135A, FAM13B, FAM193A, FAM221B, FAM76A, FAM76B, FANCC, FANCL, FAR1, FBP2, FBXL17, FBXL20, FBXL4, FBXL5, FBXO11, FBXO21, FBXO25, FBXO38, FERRY3, FGD4, FHIP2A, FNBP4, FNTA, FOXJ3, FOXO3, FTO, FUBP1, FXR1, G2E3, G3BP2, GAB3, GABPB1, GALNT2, GAPVD1, GATAD2B, GATB, GBF1, GCFC2, GCLM, GCN1, GDI2, GFM2, GGA1, GIGYF2, GK5, GLCCI1, GMPS, GNA12, GNA13, GNB4, GNPTAB, GOLGA1, GOLGB1, GPATCH2, GPATCH2L, GPBP1L1, GPD2, GPR180, GSPT1, GSTA4, GTF2H3, GTPBP10, HACE1, HBP1, HCN2, HEATR1, HEATR6, HELZ, HERC2, HERPUD2, HIRA, HMG20A, HMGN1, HNRNPA2B1, HNRNPC, HNRNPD, HPS3, HS6ST1, HSD17B12, HUWE1, ICE1, ICE2, IDE, IFIH1, ILKAP, ILRUN, IMMT, IMPA1, INPP5F, INSYN2A, INTS4, INTS6, INTS7, INVS, IPO8, IPO9, IRAK4, IREB2, IRF2, ITFG1, KANSL1, KANSL2, KANSL3, KAT6A, KAT6B, KAT7, KCMF1, KCNAB3, KDM1A, KDM2A, KDM3A, KDM3B, KDM4A, KDM4B, KDM4C, KDM6A, KHDC4, KIAA0319L, KIAA1191, KIAA1328, KIF13A, KIF5B, KIZ, KLC4, KLF13, KLHL15, KLHL28, KLRF1, KMT2C, KMT2E, KPNA1, KPNA3, KPNA4, LARP1, LARP1B, LARP4B, LARS2, LASP1, LDLRAD4, LHPP, LMBRD1, LPIN2, LRBA, LRCH3, LRP2BP, LRP6, LRPPRC, LRRC40, LRRC58, LRRCC1, LSG1, LSM14A, LTAP1, MACO1, MAD1L1, MAML1, MAN1A2, MAN1B1, MAP2K5, MAP3K2, MAP3K4, MAPK11, MAPK8, MAPK9, MAPKAP1, MARK2, MARVELD2, MATN4, MAU2, MBD2, MBIP, MBTD1, MCM9, MDM4, MED13, MED13L, MED15, MED23, MEGF11, METAP1, MGA, MICU2, MIER1, MIER3, MINDY3, MIPOL1, MKRN2, MLH3, MLLT3, MMS19, MMUT, MON2, MORC3, MORF4L1, MPDZ, MROH9, MRPS27, MSH3, MSRA, MTBP, MTCH2, MTCL1, MTFR1, MTMR12, MTO1, MTOR, MTREX, MX2, MYEF2, MYL6B, MYSM1, N4BP3, NAA15, NAA16, NAF1, NARS2, NBAS, NCOA5, NDFIP1, NDUFAF2, NDUFAF7, NDUFS1, NEDD1, NEK1, NF2, NFAT5, NFATC1, NFATC3, NFE2L3, NGLY1, NHLRC3, NHSL1, NIPA2, NIPAL1, NIPAL3, NIPBL, NKTR, NMD3, NMI, NMRK1, NOC3L, NOL4L, NPLOC4, NR2C2, NRG2, NSD1, NSMCE2, NSRP1, NT5DC1, NTPCR, NUDCD3, NUP155, ODR4, OGT, OMA1, OPA1, ORC5, OSBP, OSBPL8, OSTM1, OTUD7B, OXSR1, P4HB, PAAF1, PAFAH1B1, PAICS, PAN3, PAPOLA, PAPSS1, PARG, PARN, PARP15, PARP9, PBRM1, PCF11, PDCD10, PDS5A, PDS5B, PEX3, PGBD1, PGM2, PHC1, PHC3, PHF14, PHF20, PHF20L1, PHF21A, PHF3, PHF8, PHIP, PI4K2A, PI4KA, PIAS2, PIK3C3, PIK3CA, PIKFYVE, PINLYP, PITPNA, PITPNB, PKN2, PLCD4, PLCG1, PLD2, PLEKHA8, PLEKHM1, PLSCR3, PLSCR4, PML, POGZ, POLK, POLR2B, POT1, POU2F1, PPHLN1, PPM1A, PPP1R10, PPP1R13L, PPP2CA, PPP2R3C, PPP2R5C, PPP2R5E, PPP3R1, PPP4R2, PPP4R3A, PPP4R3B, PPP6R3, PRDM10, PRIMPOL, PRKAR2A, PRMT3, PRPF39, PRPF40A, PRPF40B, PRR14L, PRRC2B, PSMD1, PSPC1, PTBP2, PTGES3, PTPN1, PTPN21, PUM1, PUM2, QTMAN, RAB11FIP3, RAB21, RAB28, RAB35, RAB3GAP1, RAB3GAP2, RAB40B, RAB4A, RABL6, RAD17, RAD21, RAD51B, RAF1, RANBP2, RANBP3, RB1CC1, RBBP6, RBM14, RBM17, RBM26, RBM33, RBM6, RBPJ, RC3H2, RCBTB2, RECQL5, RELCH, REPS1, RERE, RHBDL2, RHEB, RICTOR, RIGI, RILPL1, RIOX1, RIPK1, RLF, RMDN1, RMND1, RNF115, RNF13, RNF14, RNF216, RNF38, RNGTT, RPA1, RPF2, RPIA, RPP14, RPRD1A, RPRD2, RPS6KC1, RRP1B, RSRC1, RSRP1, RTTN, RUBCN, RUFY1, RXRB, RYK, SAFB, SAP130, SBF2, SCAF11, SCAF4, SCAF8, SCAPER, SCFD1, SCFD2, SCRN3, SDCCAG8, SEC22A, SEC23A, SEC23B, SEC24A, SEC31A, SECISBP2, SEH1L, SEL1L, SELENOI, SELENOO, SEMA4C, SENP5, SENP6, SENP7, SETD5, SETX, SF1, SFPQ, SFXN1, SH3BGRL2, SH3BP4, SH3GLB1, SHLD2, SHPRH, SHQ1, SIK3, SIKE1, SIMC1, SKA2, SKIC3, SLAIN2, SLC10A7, SLC11A2, SLC12A6, SLC24A5, SLC25A24, SLC25A40, SLC28A1, SLC30A9, SLC35D1, SLC37A1, SLC38A6, SLC41A3, SLC45A1, SLC9D1, SLF2, SLK, SLTM, SMAD2, SMAD4, SMAD5, SMAP1, SMARCA4, SMARCAD1, SMARCAL1, SMARCC1, SMARCC2, SMC5, SMCHD1, SMG1, SMG6, SMG7, SMYD3, SNX1, SNX13, SNX2, SNX24, SNX30, SNX4, SNX7, SNX9, SOS2, SP110, SP3, SP4, SPAG9, SPG11, SPOPL, SPPL3, SRBD1, SRP54, SRP68, SRP72, SRPK1, SRSF11, SRSF4, SSH1, SSU72, ST3GAL3, ST7, ST7L, STAG1, STAG2, STAT1, STAT5B, STAU2, STC1, STRN, STRN3, STT3A, STT3B, STX16, STX17, STX18, STX5, STX8, STYX, SUB1, SUCLG2, SUMF1, SUN1, SUPT3H, SURF4, SUZ12, SYNCRIP, SYNE3, SYNGR1, SYNJ1, TAF15, TAF2, TAF8, TANC2, TAOK1, TAPBP, TAPT1, TARS3, TASOR, TBC1D10B, TBC1D15, TBC1D23, TBC1D5, TBCK, TBK1, TBL1XR1, TCF12, TDP1, TENT2, TERF2, TET2, TFCP2, TFG, THADA, THOC1, THOC2, THUMPD2, TIAL1, TIMM44, TMCC1, TMEM106B, TMEM135, TMEM14A, TMEM33, TMEM41B, TMEM59, TMEM62, TMEM87A, TMEM94, TMPO, TMX4, TNKS, TNPO2, TNPO3, TNRC18, TNRC6B, TOP2B, TPCN2, TPP2, TRAK2, TRAM2, TRAPPC13, TRAPPC8, TRIM14, TRIM21, TRIM22, TRIM25, TRIM33, TRIM4, TRIM41, TRIM44, TRIM7, TRIP11, TRIP12, TRIP13, TRIP4, TRMO, TRMT13, TRRAP, TSC22D2, TSEN2, TSEN54, TSPAN3, TTBK2, TTC14, TTC17, TTC4, TXNL1, UBA6, UBE2B, UBE2D2, UBE2E1, UBE2E3, UBE2G1, UBE2K, UBE2L3, UBE2Q2, UBE3A, UBE4B, UBN2, UBP1, UBR1, UBR3, UBR5, UBXN7, UCHL5, UCKL1, UGGT1, UHRF2, UIMC1, UMAD1, UNK, UQCC1, UQCC5, URI1, USP15, USP24, USP3, USP34, USP4, USP40, USP47, USP48, USP9X, USPL1, UTP20, VAMP3, VAPB, VPS13C, VPS26B, VPS41, VPS53, VPS54, VPS8, VRK2, VTA1, VTI1A, WAC, WASHC4, WASHC5, WDFY3, WDR20, WDR26, WDR33, WDR43, WDR7, WDR70, XPO1, XPO4, XPO6, XRCC5, XRN1, YAF2, YAP1, YEATS2, YTHDF3, YWHAE, YY1, ZBTB44, ZC3H13, ZCCHC14, ZCCHC7, ZDHHC15, ZDHHC17, ZER1, ZFAND3, ZFAT, ZFC3H1, ZFX, ZFYVE16, ZFYVE26, ZMAT1, ZMPSTE24, ZMYM1, ZMYM2, ZMYM4, ZNF148, ZNF227, ZNF23, ZNF25, ZNF251, ZNF268, ZNF273, ZNF274, ZNF282, ZNF292, ZNF326, ZNF337, ZNF354B, ZNF362, ZNF407, ZNF44, ZNF445, ZNF496, ZNF502, ZNF507, ZNF512, ZNF529, ZNF565, ZNF583, ZNF644, ZNF652, ZNF654, ZNF692, ZNF700, ZNF746, ZNF821, ZNFX1, ZSCAN18, ZSWIM4

Column: 41467_2022_33140_MOESM5_ESM.xlsx-322320_3_data_set_6842449_rh6lh-VAS_PG_m3
Caption: segregation, we identified pathways that are differentially weighted in each microglia subtype using gene module**2**  Supplementary Data 2
Genes (887): ABCB5, ABCB6, ABCB8, ABCC8, ABHD10, ABHD12, ABHD5, ACAD11, ACP6, ACTG2, ACTL6A, ACVR1C, ADAM32, ADAMTS15, ADAT1, ADCK1, ADCYAP1R1, AGBL1, AGK, AGMAT, AGO1, AGPAT4, AHCYL1, AK4, AKT2, ALDH3B1, ALDH5A1, ALS2, ALX4, AMT, ANKFY1, ANKLE2, ANKMY2, ANKRD16, ANKRD24, ANKRD31, ANKZF1, ANXA9, AP1B1, AP5B1, AP5Z1, APH1B, AR, ARHGEF17, ARHGEF19, ARHGEF40, ARL3, ARL8A, ARMC8, ASB16, ASMTL, ATF1, ATG14, ATG4D, ATP6V1B1, B3GAT2, B4GALT4, BAD, BAHCC1, BANF2, BBOF1, BCL2A1, BCL7B, BCL9L, BCLAF3, BDH1, BEST1, BEST3, BFAR, BKGD, BLMH, BLOC1S2, BNIP2, BOD1L1, BPHL, BRAP, BRD8, BROX, BSDC1, BTC, BTD, C14orf93, C17orf78, C19orf18, C1QTNF2, C1orf232, C3orf70, C7orf33, CA5B, CACNA1H, CACNA1I, CAGE1, CALU, CAMKV, CAPN3, CARF, CASQ1, CAV3, CBY1, CCDC110, CCDC117, CCDC157, CCDC160, CCDC18, CCDC28B, CCDC33, CCDC34, CCDC73, CCNC, CCNL1, CCNT2, CCR6, CD101, CD160, CD164, CD274, CD38, CD96, CDC20B, CDC23, CDK10, CDK12, CDK15, CDK5, CDK7, CEACAM19, CENPM, CENPT, CEP68, CES2, CFAP144, CFAP90, CHEK2, CHERP, CHIC2, CHST8, CIB1, CIP2A, CISD2, CKAP2L, CLEC11A, CLIC2, CLIP2, CMC1, CMC2, CNEP1R1, CNMD, CNOT10, COL6A5, COPB2, COQ3, COQ9, COX16, CPAP, CRAMP1, CROT, CRYL1, CRYZL1, CS, CSDC2, CSTF2, CUBN, CUEDC1, CUTC, CWC27, CXCR4, CYB5B, CYP11A1, CYP27A1, CYP46A1, CYP4X1, D2HGDH, DACT1, DBR1, DCAF12, DCAF4, DCDC1, DCDC2B, DCTN2, DDB2, DDI2, DELE1, DENND6B, DENR, DERL1, DHDDS, DHRS11, DHX29, DHX36, DHX57, DLAT, DLL3, DLX3, DNAAF1, DNAAF8, DNAJC2, DNAJC3, DNASE2, DNTTIP2, DOP1A, DOP1B, DOT1L, DRC2, DRC5, DRC9, DRG1, DSC1, DSC3, DSCC1, DUS2, DUSP19, DUXA, DYDC1, DYNLT5, EAF2, EBPL, ECD, EDC3, EDEM1, EDEM2, EDN3, EFCAB12, EIF2AK1, EIF4ENIF1, ELMO3, ELMOD3, ELP6, EMC2, EMC3, EMILIN1, ENDOU, EPHX2, EPS8L1, ERCC3, ERGIC3, ERI2, ERLIN1, ERMP1, ERP44, ESF1, ESPN, EXD1, EXD2, F10, F12, FAM120B, FAM120C, FAM133A, FAM149A, FAM149B1, FAM169A, FAM194C, FAM227B, FAM50B, FAM78B, FAXDC2, FBF1, FBH1, FBXL22, FBXO28, FBXO39, FBXO42, FBXO9, FCSK, FGF10, FGFR1OP2, FGFR4, FHIP1B, FHL3, FHOD1, FIBIN, FITM2, FLCN, FLYWCH1, FOXF1, FPGT, FRMPD3, FXR2, G3BP1, GAA, GABPA, GABPB2, GALNS, GALR1, GARNL3, GBX1, GBX2, GCSAM, GINS1, GLB1L2, GLIPR1L2, GLO1, GLTP, GMEB1, GNPTG, GPD1, GPLD1, GPR176, GPR26, GPRC5C, GRIN2B, GSS, GTF2H1, GUCY2F, GYG2, H2BC18, HADHB, HAT1, HCFC2, HDAC1, HDDC2, HDHD5, HDIP1, HEATR3, HEMK2, HEXD, HFM1, HIKESHI, HJURP, HLTF, HMGB2, HMGXB3, HOGA1, HOOK1, HOOK2, HOXA9, HOXC9, HPN, HRG, HSCB, HSDL2, HSF2, HSF2BP, HSP90B1, HSPB8, HSPBAP1, HYCC2, IARS1, IDH3A, IDUA, IER5L, IFIT1, IFT25, IFT27, IFT88, IGF2BP3, IGSF1, IGSF5, IKBIP, IL12RB2, IL21R, ILF3, IMPACT, IMPG2, INPP5E, INSIG2, INTS9, IPMK, IRX3, IVD, IWS1, JADE1, JPT2, KBTBD12, KCNB2, KCND1, KCND3, KCNK3, KDM6B, KIAA0232, KIF17, KIF19, KIF2A, KIF2C, KIN, KLC2, KLHDC10, KLHDC2, KLHL8, KLK4, KNG1, L3MBTL1, LACTB2, LAMTOR2, LCAT, LDAF1, LIN52, LIN54, LIN9, LIPA, LIPE, LPCAT3, LRRC19, LRRC20, LRRC31, LRRC34, LRRC4B, LRRC66, LRRC69, LRRIQ4, LTBP4, LY86, LYRM1, M6PR, MAGEH1, MAJIN, MAP3K3, MAP3K9, MAPDA, MAPK15, MAPKAPK2, MARK4, MAZ, MBTPS1, MCEE, MCMDC2, MCRS1, MDC1, ME2, MED1, MED11, MED20, MEPCE, METAP2, METTL6, MFF, MGRN1, MIF4GD, MISO1, MLEC, MLH1, MLLT6, MMP14, MMP2, MNMIP1, MORN1, MOSPD1, MPP4, MPPE1, MRAP, MRPL48, MRPS31, MSRB2, MTCL2, MTDH, MTERF1, MTF1, MTF2, MTHFD1, MTMR1, MTRR, MUTYH, MXD4, MYDGF, MYH15, MYH7B, MYLK3, MZF1, NAA30, NAB1, NAE1, NAGPA, NAGS, NAPG, NBR1, NCBP1, NCEH1, NCOR1, NDUFA10, NDUFAF5, NECAB2, NEK4, NEK7, NEURL2, NFATC4, NINJ1, NIPAL4, NIT2, NKIRAS1, NKX2-5, NLRP12, NMB, NMRAL1, NONO, NOXRED1, NPAT, NPB, NPHS1, NPL, NPRL3, NR1I3, NSMAF, NT5DC2, NUBP1, NUDCD1, NUFIP2, NUP205, NUP214, NUP62CL, NXNL1, OAS3, OMD, ORC2, OSGIN2, OTOP1, OTULIN, OVCH1, P2RX7, PAK5, PALB2, PAM16, PANK2, PAOX, PAPOLG, PARD6B, PARP16, PAX4, PAXX, PBXIP1, PCCB, PCID2, PDCD4, PDIA3, PDLIM4, PDLIM7, PEX1, PEX10, PFDN1, PGAP2, PGGT1B, PGK1, PGM3, PHACTR4, PI4KB, PIH1D2, PIK3IP1, PITPNM1, PITRM1, PIWIL2, PKDREJ, PLA2G6, PLAA, PLAAT1, PLEKHG4B, PLIN4, PM20D1, PMM1, PNKP, POC5, POFUT3, POLE, POLR1E, POLR3C, POLR3E, POLR3F, POLR3H, POLRMT, PORCN, PPEF1, PPIP5K1, PPL, PPOX, PPP1R12C, PPP1R37, PPP1R3F, PPP4R1, PPP6C, PRAM1, PRC1, PRDM11, PRDM4, PRIMA1, PRKAB1, PRKACA, PRKRIP1, PRKX, PRMT2, PROSER3, PRPF3, PRR12, PRRG3, PRSS41, PSMD5, PTCD3, PTCRA, PTGES, PTGR3, PTH2R, PTPA, PTPRF, PXK, PYGO1, QSER1, RAB17, RAB33B, RAB36, RAB40C, RAB7A, RABGAP1, RABGGTA, RAD51D, RAD52, RAPH1, RASA1, RASAL3, RASD2, RBCK1, RBL2, RBM22, RBM41, RBM43, RBM44, RBM5, RCAN3, RCC2, RCN3, REST, REV1, RFTN1, RFWD3, RGL3, RGS20, RGSL1, RHBDL1, RHOA, RIC3, RIF1, RMND5B, RNF112, RNF139, RNF141, RNF17, RNF20, RNFT1, RNFT2, ROBO3, RPAIN, RPAP1, RPN2, RPP30, RPS7, RRP1, RSPH3, RTCB, RWDD4, RXRG, SAXO1, SAXO4, SAXO6, SCAMP1, SCAMP4, SCARB2, SCARF2, SCCPDH, SCN4B, SDC3, SEC63, SELENBP1, SELENOS, SENP1, SERAC1, SERINC2, SERPINB12, SETDB1, SF3B3, SFRP1, SFSWAP, SFT2D1, SFXN2, SGO2, SGSM3, SH2B2, SHARPIN, SHC1, SHISAL2A, SINHCAF, SIRAL2, SIX1, SKAP1, SLC12A4, SLC18B1, SLC1A5, SLC22A10, SLC25A17, SLC25A19, SLC25A43, SLC26A11, SLC26A5, SLC28A2, SLC2A4, SLC35A5, SLC35E2B, SLC35F5, SLC38A10, SLC51A, SLC8B1, SLC9A8, SLCO4C1, SMC1A, SMC3, SMIM19, SMKR1, SNAPC1, SNCB, SOCS7, SP1, SP140, SPEN, SPI1, SPMIP11, SPTB, SPTSSA, SS18L1, ST8SIA2, STAT6, STK31, STK36, STMP1, STPG1, SUGP2, SUPT20H, SUPT5H, SYCE3, SYCP2L, SYT12, TAF4B, TAF6L, TAMM41, TBC1D2B, TBC1D8B, TBC1D9B, TBKBP1, TCEANC2, TCF25, TCFL5, TCOF1, TCTN2, TDG, TDRD10, TECPR1, TECPR2, TECR, TET1, TGFB1, THRAP3, THSD8, TIMELESS, TIMM23, TIMMDC1, TKTL1, TLE2, TLL2, TM4SF5, TM7SF3, TM9SF4, TMC2, TMEM120B, TMEM167B, TMEM17, TMEM170B, TMEM183A, TMEM184C, TMEM202, TMEM216, TMEM220, TMEM245, TMEM250, TMEM265, TMEM50A, TMEM74B, TMEM89, TMF1, TMTC3, TMUB2, TNFSF13, TOM1, TOM1L2, TOMM20L, TOP3B, TOP6BL, TPPP3, TRABD, TRAFD1, TRANK1, TRAPPC6B, TRHDE, TRIM6, TRIP10, TRIT1, TRMT11, TRMT1L, TRMT2B, TRPC4AP, TSC22D4, TSLIG1, TSLP, TSNARE1, TSPOAP1, TTC12, TTC39C, TTC5, TUBE1, TUBGCP4, TUSC1, TVP23A, TWNK, TXLNA, TXLNG, UBE2R2, UBQLN1, UBR2, UBR4, UBTD1, UBTD2, UBXN8, UFL1, UMODL1, UNC93B1, USP20, UTP25, VAC14, VANGL2, VEZF1, VGLL3, VIPR1, VMAC, VMP1, VPREB1, VPS37A, VPS39, VSIG10, VTCN1, WBP1, WBP4, WDHD1, WDR38, WDR44, WDR59, WDTC1, WFS1, WIPI2, WRAP73, WTAP, WWP2, XIAP, XXYLT1, YIF1A, YIPF4, YJU2, ZC2HC1C, ZC3H12A, ZC3H12B, ZC3H8, ZCCHC17, ZCCHC8, ZCRB1, ZDHHC1, ZDHHC21, ZFR, ZFYVE1, ZMYM6, ZMYND10, ZNF106, ZNF143, ZNF160, ZNF18, ZNF236, ZNF287, ZNF3, ZNF382, ZNF395, ZNF425, ZNF43, ZNF487, ZNF516, ZNF564, ZNF569, ZNF574, ZNF584, ZNF605, ZNF697, ZNF76, ZNF787, ZNF81, ZNF836, ZNHIT6, ZSWIM8

Column: 41467_2022_33140_MOESM5_ESM.xlsx-322320_3_data_set_6842449_rh6lh-VAS_PG_m4
Caption: segregation, we identified pathways that are differentially weighted in each microglia subtype using gene module**2**  Supplementary Data 2
Genes (795): AARS1, ABHD17A, ACO2, ACSL3, ACSL4, ACTR10, ACTR2, ADAM23, ADAM9, ADIPOR1, ADIRF, AFG3L2, AFTPH, AGAP2, AGL, AIFM1, AKAP11, AKAP12, ANK1, ANKRD12, ANKRD46, AP1S2, AP2A1, AP2B1, AP2M1, AP3M2, APBB1, APEH, API5, APLP2, APOLD1, APPL1, APRT, AQP1, ARF5, ARHGAP35, ARHGAP5, ARHGDIA, ARHGEF3, ARHGEF7, ARHGEF9, ARID4A, ARL6IP1, ARL6IP5, ARL8B, ARPC2, ARPC3, ARPP19, ASB8, ATAD1, ATF4, ATL1, ATP13A2, ATP1A1, ATP1B1, ATP2A2, ATP2B1, ATP2B2, ATP5F1B, ATP5F1C, ATP5F1D, ATP5IF1, ATP5MC1, ATP6AP2, ATP6V1A, ATP6V1B2, ATP6V1C1, ATP6V1F, ATP6V1G1, ATP6V1H, ATPAF1, AZIN1, B4GALT2, B4GALT6, BAG1, BAG5, BASP1, BBS5, BCL11A, BEX3, BHLHE40, BLOC1S6, BLTP3B, BLVRB, BMAL1, BRI3, BRMS1L, BRSK1, BSCL2, BTBD3, BTBD8, BZW1, BZW2, C12orf57, C1D, C1orf52, C2orf80, C8orf88, CA11, CA8, CABP1, CACNB3, CALB1, CALCA, CALY, CAMK1, CAMK2A, CAMK2B, CAMK2N1, CAMKK1, CAMKK2, CAMLG, CANX, CAP2, CAPZA2, CARD19, CBLN1, CBLN4, CBX4, CBX6, CCDC136, CCDC82, CCNI, CCSAP, CDC14B, CDC40, CDC42EP5, CDC50A, CDIPT, CDK16, CDKL5, CDKN1B, CDKN2D, CELF3, CELF4, CEP15, CHGB, CHL1, CHMP4B, CHN1, CHRNA2, CIAO2B, CIPC, CIRBP, CIT, CKAP4, CKB, CLASP2, CLGN, CLIP3, CLNS1A, CLSTN1, CLSTN3, CLTC, CNKSR2, CNNM1, CNRIP1, CNTN3, COBL, COL4A6, COMMD5, COMMD8, COPE, COPS8, COX5B, COX7A2, COX7A2L, COX7B, COX8A, CPE, CPLX2, CPNE7, CREBRF, CREG2, CRMP1, CRTAM, CRYM, CSPG5, CTSB, CUL4B, CYB561, CYFIP2, CYSTM1, DAD1, DAGLA, DCK, DDB1, DDX1, DDX24, DDX3X, DDX5, DGKD, DHX9, DIPK1B, DKK3, DLG3, DLX1, DNAJB12, DNAJB14, DNAJB6, DNAJC6, DNAJC7, DOC2A, DOCK11, DPCD, DPYSL2, DSEL, DSTN, DUSP22, DYNC1H1, EBP, EEF1A2, EEF1E1, EFHC1, EFHD2, EFR3A, EGR1, EGR2, EGR3, EIF1, EIF1B, EIF3A, EIF3B, EIF3G, ELAVL1, ELOVL4, EML2, EML4, EMX1, ENC1, ENO2, ENSA, ENTPD4, EXPH5, EXTL2, FABP3, FAIM2, FAM131A, FAM171B, FAM20C, FAM219A, FAM241B, FAM3C, FAM81A, FAU, FBXO3, FBXW7, FEM1B, FGF12, FHL1, FKBP1A, FKBP2, FKRP, FMR1, FNDC5, FSTL5, FTL, GABBR2, GABRA1, GABRA4, GABRD, GABRG2, GAD1, GADD45B, GAP43, GATA3, GDAP1, GDI1, GET1, GGNBP2, GGT7, GLRB, GNAO1, GNAS, GNAZ, GOT1, GPBP1, GPI, GPM6A, GPR107, GPR158, GPRASP1, GRIA3, GRINA, GRK2, GRK3, GSG1L, GUK1, H2AZ1, HACD3, HAPLN4, HAPSTR1, HDGFL3, HDLBP, HECA, HIPK1, HIVEP2, HOOK3, HOXA7, HPCAL1, HPRT1, HSP90AA1, HSPA12A, HSPA4L, HSPA5, HSPH1, HTR2A, ID2, IFI27L2, IGSF8, INKA1, IPO5, IPO7, IQCH, IQSEC1, IRGQ, ITM2B, ITM2C, JADE2, KAT14, KBTBD2, KBTBD3, KCNA2, KCNC1, KCNC2, KCNG2, KCNK1, KCNK12, KCNMB4, KCTD3, KDM5A, KHDRBS1, KIAA0408, KIDINS220, KIF21A, KIF5C, KIFAP3, KLC1, KLF9, KLHL12, KLHL42, KPNB1, KRT17, L1CAM, LAMTOR3, LANCL1, LATS1, LCMT1, LGALS1, LGI3, LHX2, LIMK1, LIN7C, LINGO1, LMAN1, LMO3, LMO4, LMTK2, LNPK, LRFN1, LRFN5, LRRC41, LRRC49, LTN1, LUZP1, LYSMD2, LZTS3, MAGED1, MAL2, MAP1A, MAP1B, MAP2, MAP2K1, MAP2K4, MAP3K7, MAP7D1, MAP7D2, MAP9, MARCKS, MARF1, MAST3, MATK, MAX, MBP, MED6, MEF2C, MEX3D, MFN2, MGST3, MIDN, MIGA2, MKRN1, MOAP1, MOCS2, MRPL3, MRPL51, MSL1, MT3, MTA3, MTCH1, MTMR14, MTMR6, MTMR9, MTPN, MYCBP2, MYL12B, MYNN, MYO5A, MYT1L, MZT1, NAA38, NAP1L2, NAP1L3, NAP1L4, NAPA, NCALD, NCAN, NCDN, NDFIP2, NDUFA12, NDUFA13, NDUFA2, NDUFA3, NDUFA8, NDUFB11, NDUFB2, NDUFB5, NDUFS5, NDUFS8, NEFH, NEFL, NEFM, NELL2, NEXMIF, NFIL3, NGEF, NICOL1, NME1-NME2, NMT2, NOL9, NPC2, NPEPPS, NPTX1, NPTXR, NPY, NQO1, NR1D2, NRCAM, NRIP1, NRIP3, NRN1, NRXN2, NSF, NSG2, NTAQ1, NTNG1, NUAK1, NUCKS1, NUCLEOLIN, NUDC, NUDT21, NUP58, OAT, OCIAD1, OGA, OGFRL1, OLFM1, OPN3, OPTN, OTOS, OTUB1, OXR1, PACS1, PACSIN1, PAFAH1B2, PAK1, PCDH8, PCLO, PCP2, PCP4, PCSK1, PCSK1N, PDCD6IP, PDE4DIP, PDP1, PDYN, PEG3, PFKP, PGAM2, PGM1, PHAX, PHF24, PHLPP2, PHYHIP, PIANP, PIBF1, PIGS, PIK3R1, PIM1, PIP4K2B, PJA2, PKIA, PKIG, PLEC, PLEKHO1, PLK2, PLPPR4, PLPPR5, PNPLA7, PNPLA8, POLN, PPA1, PPP1R17, PPP1R8, PPP1R9B, PPP2CB, PPP3CB, PPT1, PRDM2, PRDM8, PRDX6, PRKACB, PRKAR1A, PRKCB, PRKCG, PRKCZ, PRPF19, PRRC2C, PRRT2, PRXL2A, PSEN2, PSIP1, PSMA1, PSMA4, PSMA7, PSMB1, PSMB5, PSMB6, PSMD13, PSMD14, PSMD7, PSMD8, PSMG1, PSTK, PTGES2, PTK2B, PTP4A2, PTPN11, PTPN3, PTPRN, PURA, PURG, PVALB, PWWP2A, PXDNL, RAB12, RAB14, RAB15, RAB18, RAB2A, RAB6A, RABAC1, RABEP1, RAPGEFL1, RASGEF1A, RASGRF1, RASL11A, RASL11B, RBM18, RBM39, RCHY1, RDH5, REEP2, RETREG2, RGMB, RGS4, RGS8, RIMBP2, RND1, RNF11, RNF145, RNF185, RNMT, RO60, RPH3A, RPL10A, RPL18A, RPL23, RPL28, RPL35, RPL35A, RPL36AL, RPL38, RPL8, RPL9, RPLP0, RPLP1, RPLP2, RPS11, RPS13, RPS15, RPS16, RPS23, RPS25, RPS28, RPS3, RPS5, RRM2B, RSBN1, RSRC2, RTF1, RTN1, RTN2, RTN3, RTN4, RUFY3, RUNDC3A, RUSC1, S100A1, SACS, SAP30, SATB1, SATB2, SCAMP5, SCAND1, SCG2, SCG3, SCG5, SCN1A, SCN2A, SCN2B, SCRT1, SEC62, SEMA7A, SERBP1, SERF2, SERGEF, SERINC1, SETD6, SF3B1, SH3GL2, SHF, SLC12A5, SLC1A6, SLC20A1, SLC25A22, SLC25A27, SLC25A3, SLC25A46, SLC30A6, SLC32A1, SLC36A1, SLC60A1, SLC6A17, SLIRP, SLITRK4, SMAP2, SMARCA5, SMYD2, SNAP25, SNAP91, SNCA, SNCG, SNRPD1, SNUPN, SNX3, SOD1, SORL1, SP9, SPAG7, SPARCL1, SPATA16, SRCIN1, SRP14, SRPRB, SSBP3, SSBP4, SSR4, STAMBPL1, STARD10, STARD3NL, STAU1, STEAP2, STMN2, STRAP, STXBP1, SUCLA2, SV2A, SYN1, SYN2, SYP, SYT1, SYT11, SYT13, SYT4, SYT5, TAF7, TAFA2, TAGLN3, TCEAL2, TCEAL5, TCF24, TCF7L2, TCP1, TEF, TERF2IP, THY1, TIPRL, TM2D3, TMEM130, TMEM132A, TMEM151B, TMEM160, TMEM169, TMEM178A, TMEM205, TMEM258, TMEM35A, TMEM59L, TMOD2, TMSB4X, TOMM20, TOP1, TPM3, TRAPPC4, TRIM2, TRIM8, TSC22D1, TSPAN13, TSPYL5, TSTD1, TTC3, TTC33, TTC9B, TUBA4A, TUBA8, TUBB, TUBB2A, TUBB2B, TUBB4A, TUBB4B, TUSC3, TXNDC12, TYRO3, UBALD1, UBB, UBE2J1, UBE2O, UBE2Q1, UBE2S, UBE2V1, UBQLN2, UGP2, ULK1, UNC80, UQCRB, UQCRQ, USP11, USP22, USP33, USP46, USP7, VAMP4, VDAC3, VIP, VSNL1, VSTM2L, WDR47, WDR82, WSB2, YKT6, YPEL4, YPEL5, YWHAB, YWHAG, YWHAH, YWHAQ, ZBED5, ZBTB18, ZBTB38, ZBTB47, ZC3H11A, ZC3H14, ZDBF2, ZFAND5, ZFPM1, ZIC1, ZIC2, ZMIZ2, ZMYND11, ZNF365, ZNF420, ZNF483, ZNF484, ZNF627

Column: 41467_2022_33140_MOESM5_ESM.xlsx-322320_3_data_set_6842449_rh6lh-VAS_PG_m5
Caption: segregation, we identified pathways that are differentially weighted in each microglia subtype using gene module**2**  Supplementary Data 2
Genes (692): A2ML1, ABCB7, ABCC1, ABHD16A, ACADVL, ACAP2, ADAD1, ADCY2, ADGB, ADGRV1, ADPGK, ADRA1A, AFG1L, AGBL2, AGBL4, AK1, AK7, AK8, AK9, AKAP9, AKR1B10, ALDH2, AMMECR1, ANGPTL1, ANKFN1, ANKRD28, ANKRD42, ANKRD6, ANKRD66, ANKUB1, APOBEC2, ARAP2, ARHGAP39, ARHGEF16, ARL13B, ARMC2, ARMC3, ARMC9, ARMH1, AS3MT, ASB18, ASB9, ASTN1, ASXL3, ATP13A4, ATP7B, ATXN1, AXDND1, AZGP1, B3GAT1, B3GLCT, BABAM2, BARHL1, BARX2, BBS7, BCAR3, BCKDHB, BCL2, BEST4, BRAF, BRINP3, C16orf46, C1orf141, C1orf87, C20orf96, C22orf15, C2CD3, C2orf72, C2orf76, C8orf34, CABCOCO1, CACHD1, CACNA1E, CACNA2D1, CAPN5, CAPSL, CARD8, CARNS1, CASP8, CASR, CATIP, CC2D2A, CCDC122, CCDC138, CCDC146, CCDC17, CCDC170, CCDC171, CCDC175, CCDC180, CCDC181, CCDC190, CCDC30, CCDC40, CCDC57, CCDC60, CCDC66, CCDC78, CCDC81, CCDC88C, CCNB2, CCR2, CCT6B, CDCA7L, CDH13, CDH18, CDH20, CDHR3, CDHR4, CDK5RAP2, CDKL3, CDKL4, CDS1, CEACAM8, CEP126, CEP128, CEP162, CEP19, CEP290, CEP41, CEP43, CEP83, CEP97, CERKL, CERS3, CFAP100, CFAP157, CFAP210, CFAP221, CFAP251, CFAP299, CFAP300, CFAP418, CFAP43, CFAP44, CFAP45, CFAP52, CFAP53, CFAP54, CFAP57, CFAP58, CFAP61, CFAP69, CFAP70, CFAP73, CFAP74, CFAP77, CFAP95, CFAP99, CFTR, CHORDC1, CIB4, CIMIP2C, CIMIP6, CLHC1, CLIC6, CLU, CLXN, CNBD2, CNGA3, CNTRL, COL21A1, COL9A1, COLQ, COQ4, CORO2B, CPNE2, CRB1, CRB2, CROCC, CSNK1G1, CSPP1, CSRNP3, CSTPP1, CTF1, CTNNA2, CTTNBP2, CUX2, CXXC4, CYB5D2, DAB1, DALRD3, DAPK2, DAW1, DCLK2, DDR1, DEUP1, DGKZ, DIPK1A, DLEC1, DLG4, DLG5, DNAAF11, DNAAF4, DNAAF6, DNAH1, DNAH10, DNAH11, DNAH2, DNAH3, DNAH5, DNAH6, DNAH7, DNAH8, DNAH9, DNAI1, DNAI2, DNAI3, DNAI4, DNAI7, DNAJC18, DNAJC25, DNAL1, DNALI1, DNER, DOK5, DPF3, DPP6, DPY19L1, DPY19L2, DPYSL3, DRC1, DRC10, DRC11, DRC3, DRC4, DRC7, DRC8, DRD2, DSCAM, DTHD1, DTWD1, DTX4, DYDC2, DYNC2H1, DYNC2I1, DYNC2LI1, DYNLRB2, DYRK2, DYTN, DZANK1, DZIP1, DZIP1L, DZIP3, E2F5, E2F7, ECT2L, EFCAB10, EFCAB11, EFCAB6, EFCAB7, EFEMP1, EFHB, EFHC2, EHF, ELMOD1, EME1, ENKUR, ENO4, ENOX1, ENPEP, ENTPD7, EPHB1, EPYC, ERI3, ERICH3, EYA4, EZH2, F7, FADS2, FAM161A, FAM184A, FAM227A, FAM53B, FAM81B, FANK1, FAT1, FBXL2, FBXO15, FBXO16, FBXO36, FER1L5, FER1L6, FGF7, FHAD1, FHDC1, FIBCD1, FLACC1, FNDC1, FRMPD2, FRRS1, FSIP1, FXN, FZD3, GABRE, GAD2, GALNT10, GASK1A, GFPT1, GLI3, GLIS1, GLIS3, GMNC, GNG2, GPR87, GRAMD1C, GRIA4, GRID1, GRM5, GRTP1, GTF2E2, GUCY2D, HACL1, HAVCR2, HEATR5A, HECW2, HKDC1, HOATZ, HOXB3, HOXC4, HTR4, HVCN1, HYDIN, HYI, IDH2, IFT122, IFT54, IFT56, IFT57, IFT74, IFT80, IFT81, IGFBPL1, IGSF9B, IL16, IL21, INTU, IQCB1, IQCK, IQSEC3, IQUB, IRAK1BP1, ITGB5, ITPRID1, JKAMP, KATNAL2, KATNIP, KCNH8, KCNJ3, KIAA0753, KIAA1549L, KIAA1671, KIAA1958, KIAA2012, KIF24, KIF27, KIF6, KIF9, KLHL29, KLHL32, KRT82, KTN1, LCA5, LCLAT1, LGI1, LGR6, LKAAEAR1, LMAN2L, LMLN, LMNTD1, LMX1A, LMX1B, LONRF2, LOXL3, LRGUK, LRRC23, LRRC36, LRRC43, LRRC45, LRRC71, LRRC9, LRRIQ1, LRRIQ3, LUC7L3, MAML2, MAP3K19, MAT2A, MATCAP2, MATN2, MBOAT2, MCF2L2, MCOLN3, MDH1B, ME3, MEGF9, MEIS1, MEIS2, METTL16, MINDY4, MIPEP, MLC1, MLF1, MMEL1, MMS22L, MNS1, MOK, MORN5, MPP2, MTTP, MTUS2, MYB, MYCBPAP, MYO16, MYO7A, NAA40, NADK2, NAV3, NCKAP5L, NDST3, NECTIN4, NEK10, NEK11, NEK9, NEO1, NFASC, NFIX, NFXL1, NKX6-1, NME7, NME9, NMNAT2, NMT1, NOCT, NOP56, NPAS3, NPHP4, NPHS2, NR2E1, NRDE2, NRXN1, NTN1, NUP210, NWD1, NWD2, ODAD1, ODAD2, ODAD3, ODAD4, OFD1, OPRL1, OSBPL3, OTOF, OTOGL, OXNAD1, PACRG, PARD3B, PBLD, PBX1, PCNX4, PCSK6, PCYT1B, PDE6C, PDGFC, PDLIM3, PDZRN4, PES1, PHF21B, PHTF1, PI15, PI16, PIDD1, PIM2, PLA2R1, PLCH1, PLCXD3, PLEKHA7, PLEKHG7, PLOD2, PLPP4, PLTP, PNISR, POLR3B, POLR3G, PPIL6, PPM1K, PPP2R2C, PPWD1, PRCP, PRKAR2B, PRR16, PRR29, PRSS54, PRTFDC1, PRUNE2, PSME4, PTCH1, RAB39A, RALGPS2, RASEF, RASSF9, RBKS, RBM24, RBPJL, RECK, RFX1, RFX2, RFX4, RGS13, RGS18, RGS21, RGS22, RHBDD3, RHPN2, RIBC2, RIMKLB, RITA1, RNF121, RNF175, RNLS, ROGDI, ROPN1L, RP1, RPGR, RPGRIP1L, RSPH1, RSPH14, RSPH4A, RSPH9, RTKN, RUVBL2, SALL2, SALL3, SAMTOR, SAXO2, SCIN, SCLT1, SCML2, SCN8A, SCNN1A, SCNN1B, SDK2, SDR42E2, SEC14L5, SEC16B, SECTM1, SERPINI2, SEZ6L, SH3GL1, SH3PXD2A, SHANK2, SHISA6, SHISA9, SIL1, SLC10A1, SLC1A2, SLC22A15, SLC22A4, SLC24A4, SLC25A31, SLC35A1, SLC39A12, SLC45A4, SLC4A5, SLC4A8, SLC4A9, SLC6A11, SLC6A15, SLC6A9, SLF1, SLIT1, SNAPC4, SON, SORCS3, SOX2, SOX30, SOX6, SOX9, SPACA9, SPAG1, SPAG16, SPAG17, SPAG6, SPAG8, SPATA18, SPATA2L, SPATA6, SPATA6L, SPATS1, SPEF2, SPMIP2, SPON1, SRGAP3, SRSF5, ST6GALNAC2, STK11IP, STK17B, STK32A, STK33, STMND1, STOX1, STRIP2, STS, STXBP5, STXBP5L, SUCO, SUMO1, SUSD1, SUSD4, SV2C, SYDE2, SYNGAP1, TACC2, TBC1D32, TBX20, TCP11L2, TCTN3, TDRD3, TDRD5, TEKT1, TENM2, TENM3, TGIF1, THBS3, TLR1, TMEM108, TMEM147, TMEM178B, TMEM210, TMEM212, TMEM219, TMEM231, TMEM232, TMEM47, TMEM67, TMEM72, TMPRSS3, TMPRSS5, TMPRSS7, TNNI3, TOGARAM1, TOGARAM2, TOM1L1, TOX3, TP53BP2, TP73, TRA2B, TRAPPC9, TRIM37, TRPS1, TSGA10, TSNAXIP1, TSPAN19, TSR1, TTC16, TTC21B, TTC29, TTC39A, TTC8, TTLL5, TTLL6, TTLL9, TUT4, TXNRD1, UBE2U, ULK4, USP43, VEPH1, VPS9D1, VWA2, VWA3A, VWA3B, VWA5B1, WDPCP, WDR19, WDR31, WDR35, WDR49, WDR54, WDR93, WHRN, WLS, WRN, WWC1, ZBBX, ZNF132, ZNF214, ZNF462, ZNF608, ZNF862, ZNF891, ZPBP, ZWILCH
